Source: Rummagene, which extracts columns of genes from supplementary tables. Genes are given as human symbols even where the study used another organism, and not in the table's order.

Genes (21): WNT3A CCND1 GAD1 WNT1 WNT8B WNT3 GFAP CTNNB1 ROR2 CUX1 RELN WNT5A GAD2 ALDH1A1 SOX2 S100B SATB2 AQP4 PAX6 TBR1 WNT2B
Column: EMMM-13-e13610-s008.xlsx-Primer_sequences-Table_EV5
Caption: levels of either HPRT or UBC. All primer sequences used are noted in Table **EV5**  Table EV5  Click here for additional data file

Genes (1217): SMYD4 BAMBI HSPB8 CXXC4 ITPKB FOSB CHD5 BCL7A CACNA2D3 ABLIM1 ITGA11 NRDE2 CNOT1 P3H2 IGFBP5 GDF10 CAVIN1 UNKL CGNL1 GAS7 WASF2 NID1 YEATS2 DNASE1 FGFBP3 PMP22 SPCS2 FLRT3 IQCK MAPT LIMD1 GPKOW ST8SIA5 DNMT3B CTTN SV2C TSPAN7 SLITRK1 EIF4H TUB AFP ID4 HIBADH SMG7 BDH2 PAX5 CHMP4B C10orf105 GSN XXYLT1 SDK1 SCNN1B AMOTL2 DENND5A FOXB1 SUGP2 EIF3CL CCDC28A STRADB CSMD1 IRX2 GPRASP2 MAFB RGMB LRIG3 CAPN3 RIT2 NTN1 ZFAND3 ALG13 FOXA1 GLUD1 ERAP1 ZCCHC18 RNF139 GID8 CCDC137 BTNL9 MAB21L2 TTYH2 C14orf132 APLP2 ENC1 ADAP1 ZNF275 FBF1 DNMT3A STAT5B ZFP36L1 TLE4 RAB11FIP1 ATXN1 HK2 ATXN1L CLIC6 MET NKD1 KLHL36 RDH10 NOTCH2 ZSWIM5 PTGIS ANGEL1 TOX C2CD2 GPRASP1 ELMO1 PLEC ATP8B2 SMURF1 PRPF40B YTHDF1 ARL4C ZNF618 GALNT10 CNOT9 SRL HIC2 SALL3 EFNB3 ZNF619 IRS4 TEKT1 BHLHE41 ACAD11 AFAP1L1 EGFR SGK1 RCAN3 GDPD2 SLC7A7 LRRN1 BHLHE40 ZNF70 GORASP1 AK4 RBSN EML5 BSDC1 SOX21 RTL1 PIRT DRD2 NMB RPN2 AFG3L2 KDM3A GNAS USP36 PTPRM POFUT1 PDPR LAMA5 SLX4 IGFBP7 TCEAL5 MSI2 EFEMP1 RAP2B SEC23B CREB3L3 SLC6A11 CUX1 HSF4 ZNF493 SLC32A1 ADCY9 TRIB2 S100A10 CACNA1A ATRN LAMP5 DOCK3 SHROOM3 SLC46A1 CX3CL1 TBL1X RERE AKAP13 GANC CCDC3 NEK9 ANKRD27 KIAA1671 SLC23A2 PCP4 EPB41L4B TBC1D20 SYNPR SFT2D3 ATF7 TSPAN11 SCN3B GATA3 STAT3 MYH9 HYDIN NRBP2 TPM2 RGS4 ZNF697 CHD4 BEND7 PCGF1 RGPD2 ANGPTL4 ACO1 IGF1 ITGA3 PDE1B COPG2 ARIH2 MAF ABCC10 CSTF1 ECE1 GLDC SLIT2 AMDHD2 LEF1 CSAG3 HSD17B4 CHST7 PRDM6 SSTR1 CTNNB1 PNOC SPARC GPR137B FOXK1 TRANK1 LINGO2 TJP2 CACHD1 DSP VANGL2 SPRED2 DDIT4 ERBB3 BOC CDRT4 DCN TSPAN5 SAP130 ATP9A CACNA2D2 ACKR3 ZNF536 SOX9 NEU3 ABHD2 LCNL1 ZNF629 ADAMTSL1 EPAS1 ADAP2 ATP1A2 SOX14 RRAGD ANKRD37 BCAT1 GAS1 PCP4L1 DNER GRM7 INA C6orf89 CDC23 KIF13B PRIMA1 SF3B2 VSTM2B KLHL41 JCAD CBX6 SMIM24 SHISA6 PPP1R14C LRRC4 PRKRIP1 FOXA2 CYP3A4 LARS2 RAB5B EPG5 TNFRSF19 KDR ANXA3 ZIC2 MANBA CEMIP2 POFUT4 PTPN14 APOB ZNF503 AP3M2 WFIKKN2 TNC ADCY8 SULF1 ITGA9 GPR50 DPP6 PDE4DIP NT5DC1 TMEM200C JMJD6 TSC22D1 OSBPL2 COL5A1 NES P2RX3 SLC35F3 HCN4 PRCP SV2B CSPG5 POU4F1 S100A6 CDH1 CDHR1 HPCAL4 PRAME RFWD3 ZMIZ1 SCUBE2 POTEF BHLHE22 TBC1D24 IRS1 LGI3 SUGCT CPVL PI15 DNMBP CNEP1R1 ZNF521 CEP250 P4HA1 DDIT4L WDR82 NEFL KDM5B LAMA1 PACSIN2 ANKFY1 CERK CHD8 CCN3 PHF12 INPP5A MAP3K5 PAM RSPH1 TTR FBN2 SIK2 NBDY AMOT PANK2 NINL MBP FGFR3 ADM EPHB1 SUN1 HDAC6 TNFRSF21 INCENP TACR1 DIRAS3 ARID1A NR2F2 NRIP3 UNCX NRP1 ISM2 FAM171A1 RUNDC1 P2RX7 TRPM7 HOXD9 FAXDC2 NACC2 RFX4 KIAA1549 GABBR2 PRSS12 ZNF548 SGPP2 MYO10 CD83 SLC6A5 MSX1 TGFBRAP1 TCTN1 TNS3 EZH1 CRYAB CLCN5 ADAR RAB38 LPIN2 KATNIP SYN2 SEMA5A TTC39A VIPR2 APLN HRC TMEM132D MAP2K1 PTPRN2 BGN MAVS PKD1L2 ZBTB39 NBAS PRR5L MADCAM1 IL4R SSH1 AMPH GBX2 LGI1 PAX1 PMCH CYGB MTCL2 PLAGL2 NDRG3 CDH23 NTS DCHS2 TACC2 STARD9 SLC39A5 SAFB IRF6 HHIP COL4A5 ISY1 UNC5B PRICKLE2 CTNND1 HSD17B2 KCTD7 OLFML1 PTPRJ COL4A2 DAAM2 FREM1 OAT ANTXR1 NRARP HS3ST5 ZNF317 ARHGEF11 LLGL2 GFRA1 PLD1 USP42 DST RASSF2 LZTS3 AHNAK SLC4A8 KLK10 NXPH1 SAFB2 OTUD3 FAT4 ST6GALNAC2 LMX1A PPL ATP7B ID1 EP400 ZBTB4 NUP210 CBFA2T2 STPG1 CCNL2 VGLL4 ASIC2 SLC39A9 PLEKHA6 PTCH1 EPB41L1 DLK1 NDUFB11 GCG TMEM176B CIT PDPK1 TUNAR CFAP126 SH3BP5 SEC14L1 GOLGA6L10 ZNF384 ZDHHC5 LAMC2 CCDC40 VAT1L ZC3H4 PHF2 COL23A1 DIRAS2 VPS13A OLFM3 STX16 GINS1 PHF8 LRRC4C SLC67A2 MC4R SLC17A5 IQCE ZSCAN20 SYPL1 RELN OTUD1 C3orf62 CCDC8 IQSEC1 ZBTB5 UBE2E2 ALDH5A1 ZZEF1 COBL DIDO1 RBM20 TNNT2 DYNC1H1 CELSR1 ZBTB16 FRMD4A EXD2 PNMA1 CYP2E1 SRRM2 GJA1 IPPK TSHR RPS6KA2 DRGX CFAP276 FZD1 PTPRF GM2A COL5A2 UBOX5 PERP FECH LSM14B FAM168B ACIN1 COL21A1 GPR26 F11R CCN2 HRK HDLBP SLC6A6 MYH7 PATL1 HEATR6 KANSL3 GYG1 PEAK1 SIAE FOXJ1 TNNI1 TLX3 PLD5 PJA1 CRKL NUMA1 MAP1A MTOR SPON1 RACGAP1 MXRA5 RGS19 SHROOM2 GIGYF1 E2F6 PAX8 CCDC120 WNT2B SPTLC2 PPT1 SDC4 MARCHF8 XYLT2 MNMIP1 GLIS3 GLTP TMEM176A PLAU LAMC1 NFE2L1 TRIM66 MLEC MICAL3 RINL TRAK1 RPRD1B IRX3 FSTL1 MYLK CHD6 MAB21L1 MAPRE1 POSTN MSX2 TNFRSF10B SYT2 IRAG1 BEAN1 HTT KDM3B DNAH2 TMEM132C RXRG PPP2CB WWC3 MGP PDGFRA MELTF FGF1 SLAIN1 NSMAF ARNT ADGRL3 DGCR8 DCLK2 ZSCAN25 LSR LINGO3 PCDHGB6 DHX38 DRC4 NALCN MST1 SCUBE3 HNRNPUL2 ALDH18A1 HSPA12A AZIN2 FHL1 UBN1 MEGF6 ZNFX1 CRB2 CXXC5 FGFR1 DCAF12 CD36 PPARGC1B ANXA5 HUWE1 ANKS1A ARNT2 SHISA9 EVC SIRPA AMN ZC3H7B SLC49A4 PNMA8C TPPP EGFL6 FBLN5 ABAT TSPYL1 DCAF12L2 SLC15A4 MMP2 CKAP4 APP MAP3K9 TCTN2 EMC1 KCNS2 LRP1 GALNT3 HECTD4 VDAC1 PI16 CTNNBL1 RRBP1 WDR45B PPP4R1 FHIP1A TIMP2 GPR176 TRAF3 ADARB2 TMEM230 SULF2 MIEF1 PRKCB APOH PXDN HOXA1 PDHA1 NUTM2D SEMA6D CCN1 CDH2 KLF11 NPTX2 S100A1 OSTC TENM2 KRT17 SIAH3 VEGFC MYORG COL14A1 NAPB ELF4 POTEI FREM2 TP53INP2 GNS MGAT5 HOXD8 IKZF4 BRD4 COL18A1 CDS2 BAIAP2L1 DPYSL3 FAT1 SMCR8 SALL4 LHX5 SLITRK5 COL6A3 FIBIN RASGRP3 RNF44 CYP26B1 P4HA2 GABRA3 INHBB SLC41A1 GPN2 WNT8B KCNK13 MAFA SPATA2 GSX2 INPP4A ARHGAP31 SLC2A3 ABLIM3 ARMH3 TRIM25 COL5A3 ADAMTS18 GLI1 AK5 BAZ2A ZNF157 VCL TRIB1 RNF24 SLC19A3 KIT CIMAP3 SIPA1L2 ABTB3 PFKFB2 TINCR ABCC5 SEMA4F DMBX1 GAD1 MCCC2 FRAS1 FN1 DDC TRIM63 HEY2 CHST5 IGF2R UBFD1 CHGB AJAP1 TRIL GRIN2A PPP1R13L SMARCC2 FGF2 DHX35 CLCN4 CCDC69 DAG1 LAMA2 MAGEA2 UBE2V1 ZSWIM9 HOXC8 KAT14 CPEB1 MTMR1 UNC119B SLC45A4 ASXL1 KSR2 STRAP NAA20 RCAN2 TRPM3 CNNM2 NPC1 MYO16 NREP GRM5 TRAM2 AJUBA FGF11 CYP27A1 BRD1 VTN PABPC4 DUSP18 DEPTOR TTPAL NOL9 TMEM164 FRMPD3 PFKFB3 LATS2 CA10 AMPD3 GREB1 ZFP36L2 PRMT8 MRI1 ZIC5 ALDH1A1 RREB1 AFF2 ANKRD6 SCNN1D RAB2B BMP7 GPNMB RTL9 FASTKD5 PLXDC1 FBLN2 SHROOM1 OCLN PLEKHA7 PLEKHG6 ADAMTS12 APCDD1 B4GALT5 ADCY1 C4A CACNA1E MDGA1 LTA4H PHACTR4 CMTM4 GNL1 ARHGEF7 ADAMTS16 MAN1C1 C20orf203 NMRK2 EBF3 RAB6B PER2 NDNF TGFB2 SMAD3 OLFML2B ILDR2 MAGEA2B TXNRD3 AMOTL1 LDLRAD3 KIRREL1 DENND2B GLUL CNTN4 AHRR RNF4 MPZL1 KIF5A TENM3 CSNK1G1 KSR1 PRSS53 SHH PLPP2 STC2 LTBP1 NRP2 VCAM1 HOXC9 CHAT RGN SGK2 LIX1L PDGFA SVEP1 TEP1 TGOLN2 CFC1 SLC2A1 KRT5 BAHCC1 TCFL5 ETS2 ZIC3 SLC6A1 HOXA3 GLG1 MYOF SLC13A4 PABPC1L2A ATP1A1 IFFO2 ILF3 HOXA10 C3orf70 STOM CAPN6 CITED2 BLCAP LANCL2 RSPO3 FBN1 CIMAP1B HOXB9 UQCC1 PCDHGC3 AHDC1 SFMBT2 CHST3 SLCO3A1 TNFAIP3 SRGAP3 CAMK2A PTPRA ARPIN ITGA5 OLFML2A ADCY2 FAM117A TET3 ATOSB AGAP1 ZNF778 PAMR1 RNF213 AIFM1 ZHX2 AKAP17A BTBD9 ACTC1 DPYSL2 PDK3 TMEM92 OCRL MKRN1 ALK PAX2 BICD2 SERINC3 PSEN1 SOX6 HADHB PROSER1 GBE1 KLHL12 PRR3 SNX29 ACACB FBP1 DAPK1 SLC26A6 AQP4 PTPN1 RILPL2 NAV1 DUSP3 MTHFD1 AFAP1L2 SH3BP4 AGT CEP152 FAT2 PRDM13 SYNDIG1L PTPRT PRELP FITM2 PCDHA4 DPF3 SCD ZMYND12 GRM8 KIAA0319L TIMP3 ASIC4 USP54 GATAD2B TSPAN6 PMEL LRP4 TRPV1 SCGN RARRES1 ECEL1 RSPO1 HERC1 SLC2A4 CUBN BTG1 TPP1 KIAA1549L MCC EYA3 SRRM4 DNASE1L1 GPC4 DBX1 GYG2 TSPYL2 FAM234B MYH10 AXIN2 CXCR4 CARD8 HTR2C TRIM67 SLC9A3 FARP2 DCUN1D3 SERPINF1 PGM5 WNT5A KIF1B C7 SMOC1 MAOA OSBP RPH3A PRAF2 GPR83 SLIT3 GSDMB COL2A1 LRRN2 JMJD7-PLA2G4B DNM1 BNIP3 ZNF436 SLC7A8 FNDC5 TCF7L2 ACAD10 OTULINL XPNPEP2 ENPP2 CPA4 KCNK10 TRRAP OTX2 HERC2 ACTN4 AHNAK2 LDHA GPRC5A TKTL1 MID2 BAG3 COL4A1 RIPOR2 MARVELD3 SLC36A1 TSHZ2 MED18 CDH11 NIPAL3 TRIO PCDHGB7 SRPK3 SOX13 DLL4 SLC22A5 B4GALT1 MED13 ATOH1 GOLGA2 PTK2B UBE2O CNTNAP4 PODXL CDC42BPB GRAMD4 ST8SIA1 SLC9D1 ARMCX2 MEGF10 FOXQ1 SPTBN1 STAT5A PCSK1 SNRNP70 H6PD PCDHB5 PTPN9 EXT1 PCDH18 NELL1 EGLN3 PTTG1IP MASP1 ARHGAP44 BMF ZNF76 MID1IP1 WLS MTCL1 MAP6 TDRP RGS8 HOXA2 PABPC1L2B POGZ TENT5C ERMP1 PDGFRB VIM LUM ROR2 SPRING1 HSD11B2 CD9 MUC5AC ADAM19 TBC1D9 NT5DC3 AGPAT3 RHOBTB1 BRD2 CPS1 SP5 TAC1 SNRNP200 ARK2C ZBTB40 DLL1 ANKRD55 NCSTN LBX1 QPCT PARM1 COLGALT2 DCAF8 CNTNAP1 AP2B1 CD44 PNMA8A ADAMTS9 FLNC HSPG2 THSD1 STC1 PAQR8 STIM1 ZFP64 ATP2A2 CDH13 IST1 BRD8 FBXO25 GLRA1 HMSD SORCS2 CPXM2 PHLPP1 NAA40 EXOC4 TJP3 EIF4EBP2 EFHC1 RIPK4 JARID2 FYCO1 STK36 HDAC1 MBTPS1 RIMBP2 DAB2 ZBED1 TTI1 ODF2 MCL1 MAGEE1 LRIG1 SCAF4 SLC30A3 OPHN1 EPHA4 RASSF3 PLPP3
Column: EMMM-13-e13610-s006.xlsx-Sheet1-Table_EV1
Caption: and 1,021 genes were downregulated (FC < 1/1.2, P < 0.01) (Fig EV3B; Tables **EV1**)  Table EV1  Click here for additional data file

Genes (1222): GAS1 IGF2R NPTX2 EYA3 GLI1 UNKL HTT CA10 CAPN3 EPB41L1 RARRES1 EIF4EBP2 RPRD1B COL4A5 SLIT3 IGF1 TMEM200C CACNA1A LHX5 SLC23A2 TSHZ2 C3orf70 SYT2 DIRAS3 SERINC3 SIK2 LRP4 CD36 IQSEC1 ALDH1A1 ABHD2 POTEF GLDC SMAD3 TNFRSF10B CPA4 MAP1A NELL1 ATRN TMEM176B EML5 ADAM19 CDRT4 ATOSB SEC14L1 PRIMA1 BEAN1 GALNT3 LPIN2 ATOH1 FGF1 PHF8 DCUN1D3 PTCH1 SLC13A4 MLEC RAB6B SPRING1 SORCS2 BEND7 SMARCC2 ANTXR1 TNS3 GJA1 ADCY8 MAGEA2 COL18A1 TRAM2 MAVS TRIL FLNC MDGA1 TSPAN11 ZNF619 MKRN1 COL2A1 HDAC1 FLRT3 GNAS RASSF3 LAMA1 TTR CGNL1 HRC CTNNBL1 TNFAIP3 EXD2 USP42 DOCK3 CNNM2 KSR2 CPEB1 RGS19 RREB1 TJP3 SLC22A5 SGPP2 SDC4 SPRED2 PLEC PDHA1 APCDD1 RRBP1 GPR26 ZNF436 PRICKLE2 GFRA1 GRIN2A C6orf89 CXXC5 UNCX SLC6A1 LEF1 MT-ND4L BDH2 MET PCP4L1 CTNND1 OSBP MXRA5 HOXA2 AFF2 IRX3 ZBTB4 ZIC2 ZDHHC5 ADAMTS18 TACC2 AMOTL1 POFUT4 SLCO3A1 ARHGEF11 CCDC69 RGN ZNF536 SYNDIG1L S100A1 HSPG2 DGCR8 IQCE AMDHD2 DPYSL3 AGAP1 P4HA1 ARID1A TMEM132C CHST7 CMTM4 COBL SLC39A9 FOXA2 ANKRD55 FGFBP3 SLC4A8 MYOF STRAP MTMR1 FHIP1A GREB1 EVC HCN4 ZBTB16 GSN OCRL HDLBP DLL1 CFAP126 SLC2A1 RSPO3 SLC7A7 ANKRD27 VANGL2 CXCR4 CD9 NALCN CSAG3 CDH11 NDRG3 PLPP2 COL4A2 HHIP HUWE1 PCDHGB6 EXOC4 EIF3CL OLFML1 PTPRF PER2 PXDN DHX38 OTULINL KIAA1549 ADGRL3 AMN ZNFX1 DAPK1 LRIG3 ADAMTS12 RNF213 TRIM25 NUP210 SAP130 ATP8B2 MBTPS1 ARNT ADCY1 ACO1 SULF2 NEFL PLAGL2 TNNT2 TRIM66 ENPP2 SHISA9 AK4 KSR1 TBC1D24 ITPKB SHROOM1 HMSD DSP COL23A1 MED18 BCAT1 CSPG5 NAV1 GLUD1 C3orf62 DAG1 ANKS1A SEMA6D MARVELD3 AXIN2 GLUL ARNT2 CCDC137 NPC1 HADHB FBN1 VDAC1 TCF7L2 LMX1A NT5DC3 SLC7A8 PLPP3 ZBTB39 MPZL1 MYO16 MT-ND5 OTUD1 SPCS2 LANCL2 TENT5C GRM5 MAPRE1 KLK10 TJP2 BSDC1 CPVL RFX4 LATS2 SIRPA NDUFB11 ANKRD37 SERPINF1 ABLIM3 TMEM164 FBF1 SV2C XPNPEP2 ARHGEF7 CELSR1 RBM20 BHLHE22 PPP1R13L HNRNPUL2 GALNT10 HIC2 SOX9 CBFA2T2 BAZ2A TCEAL5 GNL1 FBLN2 GSDMB COL14A1 GCG VCL SPTBN1 POTEI SLC67A2 MTCL2 LRP1 GPC4 LINGO2 SRRM4 PRSS53 UNC5B ZNF629 SRGAP3 FITM2 ALDH18A1 VTN ZSCAN20 CYP3A4 ERBB3 CYP2E1 RGMB KAT14 TEP1 ZHX2 RFWD3 PRKRIP1 FRMPD3 TRRAP LIX1L ASIC2 TRPM3 TMEM92 EGLN3 RAB5B SEMA5A GLIS3 DLK1 RACGAP1 PRELP TBC1D9 FAM168B CYP2B6 CDH1 SLC30A3 WLS FOXJ1 KATNIP AMOTL2 PABPC1L2A QPCT UBE2E2 MYH10 ADCY9 PAX2 MUC5AC NFE2L1 ACTN4 HSPB8 C20orf203 IRS4 HOXC8 KIF13B PSEN1 MYO10 KCNK10 ZNF70 NOTCH2 IRS1 BMP7 E2F6 MID2 PNMA1 TCTN2 PMCH FOXB1 HOXC9 NINL ID4 JMJD6 PPP2CB ADAR NUMA1 DNM1 NEK9 TENM3 RHOBTB1 PCGF1 ACKR3 PAQR8 PFKFB3 MELTF KIAA0319L STX16 FOXQ1 LGI3 IRX2 RIMBP2 PAX8 FNDC5 FRMD4A FSTL1 CDC23 SMIM24 SLC36A1 ADAP2 GNS FGF11 SHROOM2 KDR ABAT ISY1 SLC2A4 KIF1B FAT2 AKAP13 RAB11FIP1 EP400 ABCC5 CIMAP3 SCGN SV2B FN1 RINL MT-CYB NSMAF SGK1 LAMC2 CKAP4 CACNA2D2 SLIT2 ZBED1 ATP7B IRF6 ILF3 TRPM7 ITGA11 GPNMB WDR82 GAD1 PTPN14 STC1 UQCC1 DNMBP SRPK3 MCC SOX14 TEKT1 CYP27A1 BHLHE41 GBX2 KCNK13 STARD9 GABRA3 PTPRA CDH2 MAPT PRR5L OLFML2A DUSP18 PDGFA ZNF697 OSTC GYG2 BRD4 DRC4 ATP9A EXT1 ADAMTS16 GPR137B NIPAL3 MAP3K5 MADCAM1 CEP250 PJA1 NAPB ADCY2 DNAH2 CHD5 P4HA2 MASP1 MAN1C1 SOX6 ADM LARS2 TSPAN5 TXNRD3 SRL KIT GSX2 KLHL12 PRKCB CDH23 ADAMTSL1 CIMAP1B MYLK SLC35F3 AIFM1 CCDC8 FZD1 AGT UBFD1 BAIAP2L1 MAOA ZNF778 DCAF8 GPRASP2 PCDHGC3 SLC9A3 EFHC1 CDH13 ZZEF1 ARMCX2 NEU3 FIBIN YEATS2 MCCC2 ALK MAP6 HSF4 LIMD1 MAGEE1 CIT JARID2 IPPK ARK2C GLTP ITGA5 DCLK2 AHNAK PTK2B HK2 FRAS1 LRRC4 ST8SIA1 MIEF1 TMEM230 TSC22D1 ECE1 ZNF317 SF3B2 TRIM63 GDF10 RDH10 PDE1B EPAS1 C4A STAT5A SHISA6 TIMP3 TRANK1 RBSN PDPK1 PRSS12 LAMP5 TSPYL2 TRIO MYORG CRKL EFNB3 CLIC6 MAFA LAMA5 SALL3 PACSIN2 NT5DC1 AP2B1 TBL1X IGFBP5 DUSP3 TNC AKAP17A COPG2 CERK TRPV1 S100A6 BHLHE40 SNRNP70 WNT5A HECTD4 LZTS3 PDGFRA PLXDC1 SYPL1 SDK1 ANKRD6 ARMH3 KIAA1671 VSTM2B UBE2O FARP2 PROSER1 RPS6KA2 HSD17B4 MAP3K9 HOXD9 OSBPL2 SRRM2 GANC RNF44 TTI1 XYLT2 CRB2 SUN1 PTPRJ MMP2 CTNNB1 SAFB ASIC4 DNER MGAT5 IL4R HERC2 EPHA4 SHROOM3 AHRR EMC1 UBOX5 GOLGA6L10 S100A10 EFEMP1 CNEP1R1 TET3 DCN BMF TACR1 ABCC10 MAF ZFP36L2 COLGALT2 PLEKHA7 TIMP2 UBN1 RILPL2 TBC1D20 PCDH18 ZSWIM5 NES OAT DDIT4L RERE SH3BP5 GPR50 SSH1 TSPAN7 CDHR1 GPRASP1 WASF2 LUM TNFRSF19 ATXN1L ZSWIM9 MANBA CACNA2D3 SPON1 RASGRP3 MGP BOC MSI2 HIBADH CUX1 LLGL2 DPYSL2 TDRP HS3ST5 APLN RNF139 C7 DCAF12 GRM8 CHAT GRM7 CARD8 TRIB1 EGFL6 DENND2B ROR2 RCAN3 PODXL FGF2 ZC3H7B CAVIN1 TCFL5 LINGO3 PAX5 MAFB CREB3L3 PCP4 PHACTR4 PPT1 SLC41A1 RAB2B LRRC4C FECH BRD1 GIGYF1 BAG3 MICAL3 STC2 ERAP1 MEGF10 LAMA2 GPN2 MYH7 SUGCT MT-CO1 NR2F2 COL4A1 HEATR6 CHD4 GATAD2B TUB ECEL1 PMEL COL5A3 PLEKHA6 POFUT1 AHDC1 EZH1 PDPR VIM HSPA12A MED13 MST1 ZIC5 TRIB2 RASSF2 NOL9 SCNN1B ZNF76 NAA20 CACNA1E STK36 RNF24 PCDHGB7 CHD8 PTPN9 YTHDF1 RXRG NMB TRIM67 PHF2 NKD1 GID8 KCTD7 MTHFD1 ANGPTL4 AJAP1 DHX35 MBP SCUBE2 KIAA1549L TGOLN2 TOX POSTN TSPYL1 DAB2 P2RX7 PDE4DIP RPN2 F11R GLG1 XXYLT1 H6PD SOX13 SMCR8 TPP1 OPHN1 HEY2 KRT17 MAB21L2 AJUBA PGM5 DEPTOR DAAM2 PPARGC1B IKZF4 TRAF3 PAX1 APOH SIPA1L2 ISM2 PRR3 KRT5 SEMA4F INPP4A PCDHA4 VCAM1 HSD11B2 DDC TRAK1 TPM2 STRADB OCLN CLCN4 PIRT INA SOX21 KDM5B RTL1 RGPD2 SLITRK5 TLE4 FYCO1 LDLRAD3 ADAP1 STAT5B PNMA8A DNMT3B OLFML2B OLFM3 NRARP NTN1 HERC1 DDIT4 GATA3 SLC46A1 BAHCC1 MYH9 HOXA10 BAMBI SGK2 LAMC1 SLC17A5 PRRC2B RIPK4 SLITRK1 FAT1 PARM1 ZNF384 SLC6A5 BRD2 TTC39A TCTN1 ASXL1 INPP5A GPR83 ZMYND12 CAMK2A KIF5A CSNK1G1 AFG3L2 CRYAB SHH B4GALT5 SVEP1 PPP4R1 KCNS2 PEAK1 HPCAL4 GBE1 SLC19A3 PHLPP1 NID1 STIM1 PAMR1 SLC39A5 CACHD1 FGFR3 APP MNMIP1 BLCAP ZCCHC18 AMPH DNASE1L1 BTNL9 CPXM2 SCAF4 TSHR ZFP36L1 RUNDC1 SPATA2 EIF4H RTL9 EPG5 NREP PNOC DRD2 TKTL1 RAP2B DYNC1H1 BTG1 SMYD4 POGZ VPS13A CHST3 KLHL41 DCHS2 CPS1 PRAF2 DST TNFRSF21 PRDM13 BGN NRIP3 DMBX1 PNMA8C SIAE B4GALT1 NTS MRI1 PANK2 ANGEL1 PRMT8 CYP26B1 PRCP TLX3 GINS1 WFIKKN2 BNIP3 ANKFY1 PAM LTA4H NXPH1 CITED2 SLC26A6 TSPAN6 WNT8B PTPRN2 ST8SIA5 PABPC1L2B LGI1 NBDY PABPC4 RSPH1 MAGEA2B PTPRM CHMP4B GLRA1 USP54 FREM1 SCNN1D LBX1 SP5 FBN2 SLX4 CD83 RIT2 IQCK MCL1 SLC49A4 RSPO1 MT-ND4 THSD1 HDAC6 ODF2 APOB DCAF12L2 NACC2 GOLGA2 TMEM176A VIPR2 ILDR2 PLD1 ZSCAN25 HTR2C RRAGD AP3M2 P3H2 ST6GALNAC2 HOXA3 CNTNAP1 ATP1A2 FAXDC2 ARPIN BCL7A ACTC1 CBX6 CNOT9 OTX2 INCENP COL21A1 VEGFC POU4F1 AHNAK2 SLC2A3 SYN2 RIPOR2 TUNAR APLP2 ZNF618 PFKFB2 KLF11 FAM117A ARHGAP44 ABTB3 FAM171A1 SLC9D1 COL5A1 GPRC5A AK5 CNTN4 ETS2 MTOR PPL CDS2 USP36 ZNF275 ZC3H4 ZFAND3 PTPRT HYDIN ATP1A1 CSTF1 LCNL1 CAPN6 CHD6 GYG1 COL5A2 ARHGAP31 SH3BP4 IFFO2 INHBB PRDM6 ERMP1 ACAD11 SMURF1 EPHB1 LDHA GAS7 UBE2V1 VGLL4 SUGP2 LRRN2 PI16 ENC1 PHF12 CXXC4 DIRAS2 CCNL2 ZNF493 RGS4 CCDC3 BICD2 TINCR ARL4C ACAD10 AGPAT3 P2RX3 TTPAL BRD8 SLC32A1 TPPP NRP1 FOXK1 OTUD3 SCN3B CCDC28A CYGB KDM3B ZNF157 PDK3 MSX2 CCDC120 CNOT1 PRPF40B SALL4 SMG7 NUTM2D SULF1 MAP2K1 ZFP64 CHST5 AFAP1L2 FBXO25 EPB41L4B TTYH2 NMRK2 ITGA3 NCSTN ABLIM1 SLC6A6 FGFR1 FREM2 FBLN5 CUBN LRRN1 ANXA5 HOXB9 ARIH2 PERP CHGB FOXA1 PCSK1 CEP152 MSX1 GPR176 GM2A LRIG1 PRAME ZNF503 FHL1 LSR SLC15A4 FASTKD5 MAB21L1 UNC119B ANXA3 C10orf105 TENM2 KLHL36 PI15 PLAU AMPD3 SAFB2 FAM234B STOM ACIN1 SCUBE3 SYNPR ATP2A2 SCD SPARC SIAH3 DLL4 CCN1 SSTR1 DBX1 PATL1 ATF7 CX3CL1 PCDHB5 KANSL3 DENND5A AQP4 ZNF548 ZBTB40 CCN2 NDNF NAA40 CTTN PKD1L2 WNT2B RGS8 KIRREL1 ELF4 RNF4 ID1 PMP22 TMEM132D SLAIN1 CD44 SLC45A4 SFMBT2 HOXD8 GORASP1 ZMIZ1 DPF3 NRP2 VAT1L MEGF6 STAT3 LSM14B SEC23B AFAP1L1 DRGX ALG13 LTBP1 SNRNP200 DNASE1 C2CD2 ATXN1 PDGFRB CCDC40 TP53INP2 ELMO1 FOSB SFT2D3 C14orf132 ADAMTS9 RAB38 SLC6A11 GABBR2 DNMT3A NRDE2 RCAN2 RELN CNTNAP4 WDR45B TGFB2 HSD17B2 EGFR ACACB ALDH5A1 IRAG1 PLD5 MC4R BTBD9 ADARB2 KDM3A DIDO1 PTGIS AMOT EBF3 SMOC1 ZNF521 GRAMD4 HRK FBP1 SPTLC2 PPP1R14C CSMD1 TNNI1 TAC1 JCAD MID1IP1 FAT4 CDC42BPB JMJD7-PLA2G4B RPH3A MTCL1 GPKOW IST1 NBAS ITGA9 PTTG1IP IGFBP7 ZIC3 AZIN2 PLEKHG6 COL6A3 SNX29 CEMIP2 NRBP2 DPP6 HOXA1 TGFBRAP1 STPG1 AFP ZBTB5 CLCN5 WWC3 CFC1 PTPN1 CFAP276 GDPD2
Column: EMMM-13-e13610-s006.xlsx-Sheet1-Unnamed_1
Caption: and 1,021 genes were downregulated (FC < 1/1.2, P < 0.01) (Fig EV3B; Tables **EV1**)  Table EV1  Click here for additional data file

Paper: PMC8350905 (part 1 of 2)
